Source: Rummagene, which extracts columns of genes from supplementary tables. Genes are given as human symbols even where the study used another organism, and not in the table's order.

Genes (294): SLC11A2, ATXN1, NCSTN, CAND1, ERCC2, HK2, COMT, CCDC134, ADAM9, CHRM1, TTR, ECHS1, SAR1A, PHKG2, CHD4, NDUFA8, SST, LRP1, SNCG, PSAP, SRP72, BCR, MT-CYB, SH3PXD2A, HSPA1L, RPS15, NAXE, PGAM1, PPM1H, PSENEN, ABCA1, MAPK8IP1, SLC18A3, HMMR, GYS1, UCHL1, APP, TMED8, NDUFB7, HMOX2, DLST, VPS35, ENPP1, PITRM1, APOE, CELF2, SEMA4D, PIK3R1, GBA1, ALDH2, PRKAB2, CAMK1G, GOT1, ACAD8, CAV1, MIF, MT-ND4, CBS, NQO1, INSR, ANK3, FTSJ3, HK1, GRN, CYP46A1, SLC6A3, HMGCS1, PLCG1, HMGCR, TMEM63C, LRPAP1, COG2, CLPTM1, LIPE, GNA11, HSPA5, CACNB2, LDLR, GSTM1, MINDY1, PPP3CB, MAOA, SGPP1, CDK5R1, UBQLN1, SORT1, BCL2, GRB10, NDUFA3, GSTO1, ADAM17, MAGI2, PPP2R1A, ANXA8, WWC1, PMVK, S100B, AHSG, FDPS, GRB2, PARP1, RTN3, CAMK2G, APOA1, RFTN1, THRA, BACE1, LMNA, SYN3, ERCC4, PPP1CC, IGF1R, LIPA, GRIN3A, BIN1, GSTZ1, KIF11, MARCHF5, GPD1, APBB1, DLD, SGPL1, GSK3B, TSPAN15, RFC1, PIN1, CAST, NCAM2, NDUFA6, IL18, PRUNE2, ADCYAP1R1, SUPV3L1, ACTA2, CSK, MTR, VCP, ABCC8, SLK, MT-CO3, HMOX1, GSTT1, PSEN1, CTSD, SOAT1, CALHM2, SLC6A4, ABCG1, NUMB, TFAM, SOD2, PPP2R2B, A2M, RELN, PPP1R10, IREB2, FLOT1, ACO2, DHCR24, FADD, APBA1, CTSS, VPS26A, SORCS2, ENPP2, BLMH, ZWINT, LSS, PSMB7, APBB1IP, NAT2, C4B, MINPP1, EIF2AK2, ABCA7, GRIN2B, LPL, PDCD11, OAT, NTRK2, CD2AP, SMAD3, DGKB, NDUFB8, ABCG4, PLAT, ADAM10, HPCAL1, YWHAZ, ACAT2, SNCA, ACAN, UBE2I, ACHE, APOD, GLOD4, BCAM, INPPL1, APBB2, CHAT, DVL1, DNM2, CST3, M6PR, CRHBP, PCK2, MTHFD1, AP3M1, BCHE, HSPA1B, PTGS2, EBP, PRDX6, CDK5, PON3, MT-ATP8, ACE, BAG3, KCNMA1, TANC2, PON2, ICAM1, ECE1, PPIL2, SOS1, CLU, HSPG2, CPE, EPHA4, CASP3, KCNJ11, TOMM40, FABP4, DYRK1A, DOP1B, ARSB, CASP8, XRCC1, GLO1, NOS1, PRKAA1, MAOB, SLIT1, AGPAT1, NDUFS7, SEL1L, SORL1, APEX1, AKAP8, NECTIN2, FGF1, IDE, NDUFS4, PTEN, NPC2, TAP2, RPS6KA2, TRAF2, NCAPD2, EPC2, COX15, AKT2, TARDBP, ACSL4, ABCA2, GSTM4, NXPH1, DAPK1, VLDLR, KCNJ6, ADRA2A, MAPT, NPC1, ARID4A, PFKM, GAPDH, RXRB, ALB, VCL, NDUFS1, PICALM, LRRTM3, RASSF4, TF, MCM3AP, TFCP2, CYP39A1, TAP1, GOLM1, FYN, CAT, GBP2, LAMB1, NR3C1
Column: 12276_2019_326_MOESM6_ESM.xlsx-Supplementary_table_S4-Unnamed_1
Caption: that were genetically linked to late-onset AD (LOAD) (Supplementary Fig. S2c and Supplementary Table **S4**)  Supplementary Table S4

Genes (835): PSMB2, ADAP1, KCNT1, DAB2IP, CDH10, RAMAC, CPEB4, SLC30A1, APP, JAKMIP1, RGS20, TBC1D22B, EFR3B, MIMS2, KCNH7, HMGCS1, DAD1, TCIRG1, GPR158, ABCA1, INTS2, COG4, VPS41, ABLIM2, RHOT1, HBS1L, XIAP, BPTF, STXBP1, ENPP5, MAP1A, TUSC2, MARF1, AFG3L2, ABHD10, UGGT1, GARNL3, FABP3, BLOC1S2, TMPO, ITGB5, UGP2, EVA1A, APEH, RAB5C, SLC25A17, PSEN1, WDR20, ARPIN, PRUNE1, MT-CO1, RGS14, SLC14A1, ATG9A, PITPNM1, CRBN, SMPD2, TMEM62, RBM39, OSBPL9, NRBF2, DHRS1, NUDT2, EMC6, ADCYAP1R1, MBLAC1, EEF2, TTC9, BORCS5, SLC25A5, RTN1, NLGN2, ALKBH5, LAMTOR2, ITGB2, EEF1AKMT1, CPPED1, HMGA1, STX1A, UBE3B, WDR17, ELP2, GRM3, ARL8B, RSL24D1, FAM117B, RPL35, C1QC, TBC1D15, ITM2C, PON3, SLC15A2, ORAI2, TRPV2, LRRC59, CEP41, ERP44, GLDC, TRIM28, CAMK1G, ADCY5, ALG5, RHOB, SYNE3, BET1L, ABHD14B, THOC1, TP53, ARHGAP26, BOLA2, TBC1D10B, ATAD1, TLN1, CACNA2D2, PPIG, RGS6, ATP2A2, TUT4, CELF1, GUCY1B1, RABAC1, IGDCC4, RPL15, SHC3, ACOT13, INPP4B, RALA, LNPEP, TMEM178B, HAPLN2, FOLH1, IMPDH1, LYPLAL1, AIFM1, PIP4P1, PCDH19, GAP43, MYO5B, CERT1, ZNF428, PALM2AKAP2, ASIC1, ATRX, PRKCB, DOCK3, PTRHD1, IFT81, CLEC16A, WWC2, CNTFR, CTSS, CST3, AKR1B10, C1QA, AMOT, CLU, ITGB8, TOMM22, TKT, SBF1, CCDC136, ACACA, PROM1, BSN, THY1, SMC4, CNTN3, PAK1, CD44, MRPL52, GUCY1A2, PSMD2, WDFY2, RPS14, KPTN, PSMC1, PIP4P2, ASAP2, SULF2, MIPEP, SPNS1, PDE1A, SNAP47, LAMTOR1, ERGIC2, PLCB1, TOMM40, RPL35A, PPP2R1B, SYT6, WASL, LRP1, NTM, ANKRD63, PHACTR4, PLA2G4E, MVK, HTRA1, COL16A1, RADIL, ATG4B, ABHD4, ACTN1, RAB11FIP5, DNAL1, DEPTOR, DPP3, DLGAP1, HOMER2, TMOD3, NELL2, MSN, LANCL2, CERK, CARHSP1, FUNDC2, KTN1, CYRIA, FAR1, ANXA5, IL1RAP, PROS1, TUBA4A, CLIC1, NDUFS1, S100A6, VIM, ARNT, KCNJ4, NDUFB7, POFUT2, PIK3CB, FN1, CHEK2, MDK, USP7, ENDOG, PRPF38B, GNAZ, PLXNC1, ASS1, SNUPN, TSC22D4, KIAA1217, ARFGEF3, XIRP2, POR, KCNAB2, PITPNM3, RASSF4, THNSL1, POLR3D, TRIM25, LSP1, EPPK1, PSAP, SAP30, MPST, THUMPD3, ACAD10, CRAT, UBQLN4, GNB2, EPB41L3, GABRA3, GGA3, NGEF, PPP1R14A, PDIA3, MYRIP, PALM, AKT1S1, RARS1, SORD, SLC22A23, DHCR7, SERINC1, KCNB2, STAT3, UBL7, IGHMBP2, AGBL4, TMEM63B, CKB, HRAS, FBXO38, ZDHHC3, AFAP1L2, ETFB, APOBR, CARS1, CCDC93, RNF5, METTL1, SLC25A35, LMNB1, EPS8, CAMSAP2, RHOC, NCOR2, PLCB3, RPP40, CLEC2L, COX7A2, NUMBL, NAGA, THBS4, CACTIN, PIAS1, DYNC1H1, HIVEP3, ABTB3, ATG16L1, RPL28, VPS11, NAPRT, WDR18, PLEK, RUNDC3A, NCAPG, SYT12, ROCK2, FAM50A, STUM, TIMM50, SEPTIN5, FXYD1, USP30, GDA, GJB6, DNAJB4, CLSTN3, PVALB, UBAC1, FADD, BLVRA, GNB5, MPPED2, LPCAT1, ADGRE1, ACLY, AHNAK2, SNAP25, ACBD5, AP2A1, NTNG1, SPTBN1, THUMPD2, CTNNB1, PYGB, NCAM2, HPCAL1, GNG7, HDAC1, RIDA, PRRC2B, HMMR, SHF, PCNT, GYG1, PSMC3, MRPL2, RAPGEF1, CROT, NOL11, VWA5A, MTA1, SLC20A2, BDH1, B2M, SPOCK2, C1QB, KIF1A, OGFOD1, SHISA9, BTF3L4, FRY, GRIA1, SLC16A13, CAMK1D, SLC25A25, CEP170, ANAPC5, MRTFA, GLRX, ECI2, PDCD10, RSL1D1, MAP2K7, ACAT2, CUX1, DARS1, STXBP5L, CNOT1, WDR43, CAT, CACNA1A, ANKRD29, PBX1, PLD3, EXOC2, CFL2, SEPTIN9, KIAA0513, ABCA3, PODXL2, SH3GLB2, UBXN6, CACNA2D1, STX1B, GNS, AP1S2, SOX2, VWF, LGMN, RPL31, CENPB, KIF21A, DOCK11, RP2, SLC4A10, MRC2, POLR2G, PRDX6, OXCT1, CAP1, ATR, ALG3, FDPS, DDX3Y, NDUFV2, ARHGAP1, WWP1, TRMU, PUM3, HEXA, RGS7, AS3MT, ECI1, ENOPH1, PRKAR2B, INPP5A, CELF2, APLP1, FCGR1A, VWA1, RAB33B, RPL4, ACAD9, RPL8, MINK1, SHROOM2, ME1, BTBD17, PPP1R8, PDIA4, PDE11A, LPL, GCN1, SCYL1, ARPC5, S100A1, CASC3, SYT7, LRFN3, FLCN, PTGR1, KCNA6, SEPTIN11, CD82, PLCH2, DYNLT3, SCAMP4, BRAF, APOE, MAP7, VPS16, TENM4, RGP1, RPS12, RAB24, BRD2, SF3B6, SPHKAP, NDE1, SMARCA2, UGDH, EIF6, INPP1, GSN, TAF2, SYT11, IDH1, KALRN, CPE, LRRC7, DDN, HYCC2, TMEM63C, SIGMAR1, STX8, DGUOK, GNG13, CRLF3, DYSF, CROCC, NDUFV3, DEPDC5, TMED10, RAE1, TYRO3, RUNDC3B, MAP3K20, SCAP, TSPAN13, LEO1, ATP1A1, SDC4, ME2, GABRD, CD180, CHP1, PPP2R1A, ECHDC2, RRBP1, H1-2, HPCAL4, PTP4A2, APC, DOCK9, MARK3, PPP1R16A, DUSP3, DNAJC30, RPL12, MAST3, SYNPO, DRD1, CDK11B, CTNNA2, MED15, C4B, TNRC6A, ADSS1, DCC, KIF3A, CNN3, MAP9, GPATCH11, MBLAC2, TRMT1, ANKRD34B, GMPS, SMAP1, MRPL40, NOC4L, MAP6, TCF25, BTAF1, CSTF3, FMNL1, SLC35F1, LENG8, CAPN2, TRAPPC10, KBTBD3, COTL1, TFRC, GANAB, ROMO1, AHCYL1, NPRL3, ELMOD1, ISYNA1, RAP1GAP, SF3B2, BCKDHA, OPLAH, ALDOC, SRCIN1, TLN2, TTBK1, PACSIN1, CTSD, PSD2, C3, L1CAM, OMG, ATIC, NDUFB5, PMM2, USP36, ACTG1, AMDHD2, ICMT, EXOSC8, GART, TRIM56, TCAF1, SLC12A6, ATRN, IRF5, DECR1, NLRX1, ATP6V0A2, TM7SF2, MICALL1, NXPH1, ENPP2, GNG12, KIF21B, ABHD11, ZMYND8, OPCML, VAV1, CAPG, DMD, WIPF3, SYT2, PYCARD, MRPS34, LPCAT4, PDE2A, MMAB, SLC35A2, LAMP2, LAMB2, KIF5B, FIP1L1, GUSB, CEP192, ACHE, RAPH1, LAP3, PCNP, LAMP1, LRPAP1, SNX27, ITM2B, TTC28, CERS2, ADGRB1, GNB4, PPM1A, SNPH, JAK1, GALK2, PTPN6, PFAS, ALDH1A1, IGSF9B, PFKP, EVI5L, SRSF1, ACAA2, COA3, SHANK3, ERLIN1, PA2G4, LRRC8C, PEPD, TRRAP, ADPGK, SUZ12, SLC5A7, NACAD, VCL, ABAT, SRBD1, GFAP, SAMHD1, RIN1, MAN1C1, VAMP3, CASTOR2, CLTC, GJA1, NOA1, DHX57, S100A16, SH2D5, CNOT12, KTI12, CENPC, RGS19, ATP1B3, ANK1, SCG5, FLNB, GBA1, TANGO6, PTPRK, PPP1R11, SPTBN2, WDSUB1, PBRM1, MYO5A, ENDOD1, PLA2G7, INPP5F, GBP4, SF3B5, CORO1C, PEX5L, RBM27, NDRG4, EXOSC2, CDK1, SPRN, ATP9A, ANKRD44, ANXA3, FHL1, SAMM50, GLB1, GCLM, PI4KA, CTSK, NUDC, SELENOI, PITPNC1, MPP3, GAA, LRCH2, LRRTM3, PRRC1, EIF4G2, ACADSB, TIMM13, SLC18A3, RRM2, BASP1, GRIK2, KCTD10, LYRM4, GATM, RRP36, IMMT, FBXL20, SLC32A1, NMT1, JPT1, FXYD6, G3BP1, GBP2, RPL34, STX12, SLC25A13, NOP2, SLC2A3, FIBP, CYP46A1, ADCY6, ACOT1, IQCB1, ITGAM, UBTD2, ARHGEF18, CLCN6, STX6, ILF3, FARP1, GPT2, IFITM3, GAS7, GCSH, HSP90B1, EBP, PHF8, WNK2, CNOT2, DTNA, GRM2, BLVRB, WDR5, INPP5D, ADK, PLPP6, DPP10, VPS39, STK11, LCP1, RBP1, CIT, STX7, SAMD8, STAT2, ALCAM, NONO, NEO1, PTN, HTT, ZMYM4, PNP, LMF1, PTPMT1, FLOT2, ARL8A, ABHD16A, IRGM, SNW1, PLBD2, KIFC1, FOXRED1, FASN, HID1, RBBP4, ACAD11, SDC3, MDH1, PUM1, MTIF2, ABCF3, USP24, CNBP, STING1, CDH9, MOB1B, DAP3, CTC1, CTSB, UBP1, ARPC1B, SPG11, FLNA, IL18, HDAC2, EXOC6, TTYH3, NDUFS2, RTKN, MANEAL, CCDC127, EMC3, NRN1
Column: 12276_2019_326_MOESM8_ESM.xlsx-Supplementary_table-DEPs_p-value_0_05_in_5month_old_model_863
Caption: pathological and functional decline, 477 were identified in our age-specific expression group (Supplementary Fig. **S6**)  Supplementary Table S6

Genes (954): SCG3, PRKCQ, RPL8, ACAA1, CRIP2, NAP1L4, ATP2B3, CAMKV, NEGR1, ACTR2, CISD1, BLVRB, SYT1, GDI1, ASH1L, CDC50A, PDHB, CCT2, GLUL, DPP7, MAP2K1, GAP43, IGSF21, RIMS1, CFL1, PDXP, SLC3A2, SGIP1, CAMK1D, RABEP1, TRIM3, PTPRS, PPT1, STRAP, DBN1, FABP3, HPCAL1, FERMT2, BCAP29, GNG4, FHL1, GSTM3, MTPN, ANXA5, SOD1, NIPSNAP3A, ADIRF, SYT12, ACAN, LRP1, RPL36AL, GSTM2, GRIK4, ASAP1, PTGES2, HNRNPF, EIF4H, KPNB1, THAP2, ACAA2, CDKN1B, NDUFB10, OPA1, ARL3, PCSK1N, EFHD2, PHACTR1, OGDH, PCCA, OR8K3, TPPP3, ABRACL, DDAH1, HPCA, SCG2, PREPL, PEA15, SNX2, ALDOC, PRKCB, BSG, RO60, GSTZ1, NDUFB6, AP2M1, SCRN1, ALDH6A1, TUBA8, DCLK1, SSBP1, ATP6V1C1, H2BC14, RFTN1, IDH3A, TUBA4A, CUL2, SNX4, TUBA1A, CCT7, KIF3A, SNRPN, AQP4, MTCH1, YWHAH, SLC30A3, CRMP1, HKDC1, UQCRC1, NECAB2, CAT, AP3S1, THY1, CYLD, RPS7, PDE2A, PLXNA1, MYH10, ACOT9, GPM6A, HPRT1, FXYD6, RBKS, TLN1, ANKFY1, CCT3, HIBADH, MAOB, IVD, TUBAL3, EEF1A1, EPRS1, WASF3, CROCC, CADM3, PYGB, HNRNPU, VSNL1, SEPTIN3, GCSH, CCDC6, WASF1, SFPQ, IRGQ, RPL6, PGP, SKIC8, CACNA2D1, SYNPO, CCT4, EPB41L2, AP1G1, TPM3, MTFR1, RTN1, PRUNE2, HSPA4, PRKN, CAND2, NDRG4, AMPH, SH3BGRL2, VTA1, SLC1A4, PFN2, COX7A2L, MT2A, BASP1, GRIA3, NPTN, PSAT1, NSMCE4A, EEF1A2, TUBB3, MSN, TCEAL3, CAMK2G, ISOC1, TF, UCHL1, PRRT2, NDUFS8, TMOD2, MACROD1, ISYNA1, ETFA, AP1B1, NTM, RGS7, NIPSNAP1, APMAP, ATP1B1, SIRT2, CAMKK2, GPD2, CUL1, GNAO1, RAC1, INA, ATP8A1, ITGB6, MLC1, HSPA5, HECTD4, RAB6A, S100B, NME1, KTN1, HIP1R, NUCKS1, ARHGEF2, NONO, PPP2R1A, PSAP, OLFM1, LRRC40, IMPA1, XRCC6, PCYOX1L, ALDH4A1, GNB2, AKT3, CSRP1, ENPP6, HSPA12A, OSBPL8, NRCAM, PLEC, EIF4G2, RPL7, TOM1L2, LAMC1, KCNAB2, RAD23A, LAMP1, RPS25, RPH3A, ASAH1, NDUFA12, NDUFA10, DBNL, TSTD1, DNAJC19, NCDN, SYT7, SYN1, VAT1, DDRGK1, DLG2, CKMT1A, VCAN, CADM2, BCAS1, SKP1, TPM4, TMPO, FAF1, HSPD1, CYFIP1, ATP6V1B2, SV2B, RAB8B, PRKCA, TUBB, MAP1S, TBL1Y, HSPA2, EXOC3, PPP1R7, NUMBL, RAB27B, TPP1, PRKACA, UQCR11, TUBB4B, TXNDC5, LYRM4, ANKS1B, NIT1, MTDH, PTPN23, CD200, NCALD, ANXA1, ACADSB, AKR1A1, PYGM, GNG12, ME1, UGDH, YWHAZ, TPD52L1, VPS35, SCARB2, PPIB, NCKAP1, SELENBP1, HINT1, C3, KRAS, EIF3F, NBEAL1, SFXN5, MAPT, NAPA, LMNB1, RPLP2, ATP5PO, GRIA1, GDAP1, ILF2, EEF1E1, BAG6, TMEM65, FYN, RPL18, YWHAB, ELAVL2, DNAJB6, YTHDF3, RANBP1, SYNGR1, TBC1D17, DLST, FMNL2, PTRHD1, MARCKSL1, HSPG2, HSD17B12, APOA1, TUBB2A, LGALS1, YWHAE, SLC2A3, DYNC1LI2, CAMK4, GSTM5, PDE4DIP, GNB3, APOO, ATP5IF1, DCTN1, ALAD, PFKM, XPO7, PBXIP1, ATP6V0D1, BSN, CKB, TPD52, RPS6KA2, AHNAK2, CYFIP2, PPP1CB, PDIA3, TWF2, PACSIN1, OPCML, H4C12, PIP5K1C, RAB3A, TCHH, ACTR3, ANK2, KBTBD11, RPL5, FLNA, CEND1, WARS2, RDX, COA6, VPS28, GATD1, ATL1, ALDH1L1, SPTBN2, DNM1, ST13, CMBL, COTL1, SV2A, NECTIN1, SAMM50, LDHB, PGK1, SDR39U1, PCYT1A, HSPB8, GAD1, ITPA, TMT1A, TSN, GFAP, IPO5, BIN1, PICALM, CORO1C, FAM171A1, HINT2, RPS3, SEPTIN9, MTX2, ARPC2, TIMM44, PRNP, TAGLN3, CALR, HGS, RUVBL2, DBT, ATP5PD, CTNNA2, CDC42, PCDH1, ACOT13, MAPRE1, SNCG, GNAI1, NDUFB9, PSMD12, PPP3R1, NUDT3, CETN2, MAP2K2, UGP2, AGK, ITSN1, FIS1, RARS1, CPNE6, PAK1, UQCRC2, RPL26L1, RAB1B, CTNND1, DNM1L, NCAM2, GDA, RPS28, ESD, C1QBP, AAK1, YWHAG, ATP5F1C, TUBB2B, NDUFA13, GRSF1, RAB39B, CSTB, ATP1B2, TKT, A2M, SFXN1, CBR1, CRKL, PTBP2, RAP2A, GAPDH, CORO1A, UBXN4, BRK1, ARF3, MAB21L2, PACS1, DTNA, PAFAH1B3, CP, YES1, HDGFL3, DYNLL2, HSPH1, ITGB1, RAP1GDS1, PLCD1, CLIC1, KATNAL2, DYNC1I1, RASAL1, FAIM2, PSMC4, CHP1, RTN4, RPL35A, ATP6V1G1, RBP1, C4A, RPS13, GSTM1, ARF5, LRPPRC, RPL10A, PSME1, HMGB1, AP2A1, IARS1, AFG3L2, CPE, PRKAR2B, PPP1R11, FBXO2, KCNA1, CYRIB, HSP90AA1, GRIA2, POMGNT2, UQCRQ, U2AF2, THADA, MAT2B, NCEH1, PGD, SYN2, SNCA, DMXL2, SIRPA, RHOB, MYH15, GPNMB, ARMC1, DNM3, PRKAG1, ANXA2, NEFH, HSD17B4, SLC1A3, ROCK2, RPS15, AK1, ARPC3, ITGAV, ATP2B4, RANBP6, STX1B, CFAP53, NHERF1, GJA1, IDH2, PFKP, RAP2B, VCL, FTH1, CTSD, ALDH9A1, STX1A, APP, SEC14L2, SACM1L, CDC42BPA, COPS4, MDH2, VDAC2, MAP2K4, NGEF, ANXA6, MBP, LMBRD2, CAMK2A, PLLP, SORBS2, ACP1, NDUFS1, KLC1, WNT10A, GLS, VAT1L, MGST1, GRIN1, BANF1, GOT2, SNCB, CLTC, HSPA8, PGLS, ALB, XRCC5, HIBCH, DYNLT3, WDR44, TMEM126A, PNPO, STXBP1, RAB3C, CLIC4, ABI2, HYOU1, SNAP25, SMAP2, SNTA1, GPD1, DPYSL4, VBP1, ADAM11, HDHD3, TNS1, LSAMP, HEPACAM, ACTN1, CNDP2, COMMD2, PPME1, TPPP, ACTN2, CD47, NDRG2, RAD17, IQGAP1, EPHX1, CAP2, NDUFS2, CASKIN1, ALDH2, PADI2, MAPRE3, SEPTIN5, LANCL2, ACADVL, PRDX6, HMGN2, GLTP, ABR, STUB1, CYTH3, IGFN1, DPP6, DCAKD, NAP1L1, AHNAK, GRHPR, ENO1, PSMA3, GSN, INPP4A, LAMB2, UBA6, PHGDH, NCS1, HSPA9, OTUB1, MAP4, SLC25A27, AKR7A2, PALLD, PEPD, PTN, PDCD6IP, CCT8, CAMK2B, RMDN3, EZR, DNPH1, AK3, FXYD7, NSF, PPP2R2D, SLC44A2, RHOA, SLC1A2, MAPRE2, ACAD9, CD86, HPCAL4, GAS7, PRKDC, SH3GL1, NAPG, RPS4X, PPP5C, CDH13, HNRNPA3, FBXL16, NDUFS3, MAL2, AP3B2, EGFR, SRSF7, MACF1, RAB4B, PPIA, PRKAA1, HSPB1, H2AC1, PEX3, H4C1, CALM1, ACTN4, EPB41L3, CD81, S100A13, AUH, CA1, DLD, LYRM9, PRKCG, STX7, PLXNA4, RAB2A, CAPZA2, VGF, HSPE1, AHCY, SNAP91, NADK2, SUB1, AP3D1, TUBA1C, MAG, CDH23, GNA13, DDAH2, TUSC2, PSMF1, ATP6V1H, PSMD13, ATP2B2, DDX6, KIF5C, DPYSL3, CYCS, ERO1A, SORD, CAMSAP2, SEPTIN7, MT-CO3, RACK1, CKM, FABP7, MYO5A, INF2, ACOT7, HNRNPH1, LRRC57, ARL15, PAFAH1B1, OXSR1, FAM162A, HAGH, ATP2A2, XPNPEP1, PLPP3, G3BP2, NAPB, GPR37L1, CD44, SLC25A22, STK24, G6PD, PKM, SULT4A1, BCKDK, ICAM5, CUL3, ARHGDIA, CHCHD3, EIPR1, ADD1, FABP5, RILPL1, MAP2, GDI2, AMPD2, NRN1, GNAQ, HSPA1B, ADD3, TIMM10, SH3GL2, IGSF8, PTPA, NARS1, APOD, LANCL1, HSBP1, YWHAQ, NT5C, TUBA1B, GOT1, ENSA, DPYSL2, S100A1, ERLIN2, OXCT1, COQ3, USP14, HSD17B10, DDX3X, VPS29, MAP6, RAB11B, GNAI2, TCEAL5, RAN, ATP6V0C, HSPB6, SLC25A11, FTL, PPP2R2A, NPEPPS, CTNNB1, DLAT, SLC25A18, TTC7B, ENO2, LDHA, HADHA, CAPZA1, PRDX1, PTGR3, PRDX2, NDUFS6, MRPL19, EPHA4, PTPN11, TUBB4A, DYNLT1, CAMLG, HNRNPL, SRI, LMNA, RPS6, ERP29, FARSB, PPM1B, LHPP, CLU, VIM, ARPC1A, GRM2, TAGLN2, NRAS, EIF3M, IRAG2, UBC, CAP1, COMT, NDUFA5, QDPR, PPM1H, MON2, PEBP1, CCT6A, CAVIN2, CALB1, CADM1, PTPN9, GTF2I, BIVM, OXR1, PCMT1, CLTA, SCYL2, AGAP3, GNAZ, PGM2L1, SYP, GMFB, MDH1, PITPNA, GNL1, PLCXD3, SLIRP, HNRNPD, MAP1B, CYRIA, ATP6V1E1, HADHB, RAB3D, DARS1, OLA1, HOMER1, LETM1, PPP3CA, MAP7, AGRN, CRYAB, ATP6AP1, GLUD1, TNC, PPP2R5E, FKBP1A, CA2, PAK3, NDUFA9, NEFL, VAPB, TARS1, TLN2, RPS16, NEK9, PRKACB, DYNC1LI1, PPP3CB, AKR1C3, PTPRZ1, UQCRB, ARHGAP35, RPL4, AP2B1, WDFY1, SYNJ1, GCLC, BCAN, ABCA13, SEC24B, TCP11L1, BCAP31, PLCB1, CAPN2, PGAM1, ARFGEF3, SPTAN1, FASN, TPI1, NUCB1, MGLL, CPNE3, SYNGAP1, SEC24C, KIFBP, ACAT1, STMN1, ATP6AP2, AKAP12, HK1, SCN1A, DHRS7, HADH, GRPEL1, DMTN, MBLAC2, UTF1, ALDH7A1, ACTR3B, MMAB, RGS14, FKBP3, DLG4, GSR, CDC37, IMMT, VPS26B, RTN3, RPL12, PSMD6, GSTP1, NDUFB2, YARS1, RSU1, ATP2B1, NEDD8, DIRAS1, BAIAP2, SLC8A2, PPP2CA, ADAP1, STX8
Column: 12276_2019_326_MOESM8_ESM.xlsx-Supplementary_table-Literature_Human_AD_proteins_979
Caption: pathological and functional decline, 477 were identified in our age-specific expression group (Supplementary Fig. **S6**)  Supplementary Table S6

Genes (61): HPCAL4, UGDH, GFAP, VIM, ACTN1, ALDOC, PDE2A, GAP43, GAS7, TMPO, TKT, CLIC1, IMMT, FABP3, FXYD6, NONO, OXCT1, GNB2, SNAP25, S100A1, CAMSAP2, RBP1, CKB, TLN1, CAPN2, BLVRB, SYT7, FASN, SYNPO, GRIA1, STX8, STXBP1, PTN, SPTBN2, ANXA5, PRKAR2B, NDUFS2, RHOB, MMAB, CD44, ADAP1, BASP1, GSN, LMNB1, UGP2, AHNAK2, CACNA2D1, MSN, SYT12, LAMB2, CAMK1D, GDA, ARFGEF3, MAP6, EPB41L3, SEPTIN5, GRM2, NGEF, ME1, OPCML, STX1A
Column: 12276_2019_326_MOESM8_ESM.xlsx-Supplementary_table-Common_proteins_71
Caption: pathological and functional decline, 477 were identified in our age-specific expression group (Supplementary Fig. **S6**)  Supplementary Table S6

Paper: PMC6856180
